Paper: PMC8341641
Source: Rummagene, which extracts columns of genes from supplementary tables. Genes are given as human symbols even where the study used another organism, and not in the table's order.

Column: Table_8.XLSX-Central_Brain_Male-Unnamed_22
Caption: of differential expression of common genes between the two treatments varies by cell type (**Supplementary Table 8**)  Comparison of cell type-specific differentially expressed genes between developmental ethanol exposure and acute cocaine exposure. Meta-comparison sheet contains the mapping of clusters and cell types between the two datasets as well as the methodology and summary of the comparisons. The rest of the sheets contain the list of statistically significantly differentially expressed genes, their Loge fold change values, the calculations of the comparisons between the two datasets for each cell type-category. The comparisons were done for each cell type-category separately for the male and female datasets  Click here for additional data file
Genes (5): MIEN1, TBL1XR1, C12orf57, C5, C7

Column: Table_5.XLSX-All_DE-Clusters
Caption: females with altered abundances after developmental alcohol exposure at a Bonferroni adjusted p < 0.0**5**  List of differentially expressed genes in each cluster in females. Each sheet corresponds to the female analyses for the given cluster. “Avg_diff” is conditionally formatted to indicate up- and down-regulation of expression in ethanol compared to regular food (red: up-regulated, green: down-regulated and yellow: no difference). p_val: raw p-value from the differential expression analysis for the given gene in the corresponding cluster. avg_diff: the difference in the log(e) transformed average expression of the given gene in the corresponding cluster (sheet) between the two conditions (ethanol compared to regular food). Values above zero indicate up-regulation of expression due to developmental exposure to ethanol, and likewise, values below zero represent down-regulation of expression due to ethanol. p_val_adj: Bonferroni adjusted p-value. The DE matrix sheet is a summary of differentially expressed genes (columns) and the clusters in which they are differentially expressed (rows) with orange indicating upregulation and purple indicating downregulation at |avg_diff| thresholds of 0.25 and 1. The All DE per cluster sheet and the All DE sheet are summaries of all the differentially expressed genes  Click here for additional data file
Genes (15): BBS9, C5, CD82, NUCLEOLIN, C7, C12orf57, C2, PLAC8, CKLF, C3, SUPT20H, POLR3H, C6, POLR3F, C4A

Column: Table_5.XLSX-All_DE-Unnamed_3
Genes (8): C5, PLAC8, C2, C12orf57, C3, SUPT20H, C7, C4A

Column: Table_5.XLSX-All_DE-Unnamed_4
Genes (8): C9, C2, C4A, C3, SUPT20H, C5, C6, C7

Column: Table_5.XLSX-All_DE-Unnamed_5
Genes (5): PLAC8, C12orf57, C7, C4A, C3

Column: Table_5.XLSX-All_DE-Unnamed_6
Genes (9): BBS9, C9, C5, PLAC8, C4A, C7, SUPT20H, C12orf57, C6

Column: Table_4.XLSX-DE_Matrix-ABS_LogeFC_1_00
Caption: downregulated genes in females at a threshold of |logeFC| > 0.25 (Figure 5 and **Supplementary Tables 4**)  List of differentially expressed genes in each cluster in males. Each sheet corresponds to the male analyses for the given cluster. “Avg_diff” is conditionally formatted to indicate up- and down-regulation of expression in ethanol compared to regular food (red: up-regulated, green: down-regulated and yellow: no difference). p_val: raw p-value from the differential expression analysis for the given gene in the corresponding cluster. avg_diff: the difference in the log(e) transformed average expression of the given gene in the corresponding cluster (sheet) between the two conditions (ethanol compared to regular food). Values above zero indicate up-regulation of expression due to developmental exposure to ethanol, and likewise, values below zero represent down-regulation of expression due to ethanol. p_val_adj: Bonferroni adjusted p-value. The DE matrix sheet is a summary of differentially expressed genes (columns) and the clusters in which they are differentially expressed (rows) with orange indicating upregulation and purple indicating downregulation at |avg_diff| thresholds of 0.25 and 1. The All DE per cluster sheet and the All DE sheet are summaries of all the differentially expressed genes  Click here for additional data file
Genes (15): SUPT20H, PLAC8, POLR3H, C4A, C5, C6, BBS9, TBL1XR1, C2, MIEN1, C3, POLR3E, NUCLEOLIN, POLR3G, CD82

Column: Table_4.XLSX-All_DE_per_cluster-Unnamed_6
Genes (19): C3, BBS9, C5, C4A, C12orf57, CKLF, POLR3E, SUPT20H, C2, PLAC8, TBL1XR1, C7, NUCLEOLIN, C6, CD82, C9, POLR3G, MIEN1, POLR3H

Column: Table_4.XLSX-All_DE-Clusters
Genes (13): POLR3H, C4A, C2, SUPT20H, PLAC8, C9, CD82, NUCLEOLIN, C5, C6, BBS9, C3, C7

Column: Table_4.XLSX-All_DE-Unnamed_3
Genes (13): PLAC8, C5, TBL1XR1, CKLF, MIEN1, C4A, C3, C2, C9, C7, BBS9, CD82, NUCLEOLIN

Column: Table_4.XLSX-All_DE-Unnamed_4
Genes (9): C6, C2, PLAC8, C7, C5, POLR3E, C4A, C3, NUCLEOLIN

Column: Table_4.XLSX-All_DE-Unnamed_5
Genes (5): C5, C7, NUCLEOLIN, SUPT20H, C3

Column: Table_4.XLSX-All_DE-Unnamed_6
Genes (6): C5, C7, C12orf57, BBS9, TBL1XR1, C4A

Column: Table_6.XLSX-Male-Unnamed_3
Caption: 2. Among all differentially expressed genes, ~58% have human orthologs (DIOPT score ≥ 3; **Supplementary Table 6**)  Human orthologs of differentially expressed genes  Click here for additional data file
Genes (213): SAG, MYL2, GPC5, SVOP, TMTC2, CPLX1, NPHS2, SLC17A7, CRYAB, CKMT2, ARHGEF17, RBP5, PRICKLE3, SLC22A16, GRM7, SCD, MYL11, SLC17A3, HTR2B, RUNX1T1, RAB27B, AKR1C1, GRM3, RCN1, FABP9, ZNF503, FLVCR2, SLC22A11, RBP1, ARHGEF10, CA1, TF, GULP1, MELTF, RAB27A, PROX1, MYL7, ARHGEF10L, ABAT, PXK, CBFA2T2, SLC8A3, AKR1C4, EEF1A1, CD63, HSPB3, FABP5, SLC17A8, ERG, FLVCR1, LTF, GRM6, PMP2, SLC22A8, STOML3, NGDN, SLC22A10, GSTT2, FABP6, ROBO2, NAGK, AKR1C3, CA7, GPC3, FOXRED1, SLC22A13, SLC8A1, LRP8, KCNH5, MBNL2, HTR2A, MBNL1, CA3, SLC17A4, GRM2, SYT11, SYT4, GRM8, SCP2D1, PTPRN, HSPB6, NR4A3, CA5B, SYT17, CA13, CRABP1, SLC22A6, NUPR1, HTR2C, AKR1C2, OPN4, PRICKLE2, STOM, RBP7, MIF4GD, ROBO4, SLC17A6, ARRB2, FABP7, GLRA3, SLC22A3, SYT10, TINAGL1, CRABP2, AKR1B15, FABP1, CTIF, NUPR2, AKR1B1, RCN3, OAT, NR4A2, LOC400499, GAD1, SYT8, SLC49A3, SLC22A25, SYT3, SLC17A5, GLUL, APOB, CA4, SLC22A9, AKR1E2, ROBO3, CSAD, ALDH5A1, APOD, TREH, PROX2, VLDLR, PRICKLE1, SYT7, GRM5, TINAG, GRM4, GALM, SLC8A2, ROBO1, FABP3, SLC22A14, GSTT4, MSRA, HSPB2, RPL22L1, PTPRN2, GLRA2, CKMT1B, MYL5, SLC22A4, APP, SLC22A5, SLC22A1, SLC22A15, GSTT2B, FABP12, HECA, AKR1D1, SYT1, APLP1, SLC22A2, HSPB1, CA5A, APLP2, CKMT1A, MPV17L, LDLR, SYT9, CBFA2T3, GSTO1, GAD2, GLRA1, SLC22A24, ZNF462, KCNH1, GADL1, NR4A1, CALU, FABP4, SCD5, ZNF703, ARR3, SYT5, GSTO2, GRM1, SLC17A1, CKM, SYT6, LOC102724652, CA2, MYL12A, ARRB1, SLC22A7, CKB, RBP2, FEV, RPL22, SLC17A2, MBNL3, MYL9, HSPB8, FLI1, AKR1B10, SYT2, CPLX2, HPGD, EEF1A2, MYL10, CRYAA, SLC22A12, AKR1A1, IFI30, GLRB

Column: Table_6.XLSX-Female-Unnamed_3
Genes (284): SLC1A2, REM1, HTR1E, CNGA1, KCNB1, KLF7, PARD3B, NKX2-1, MAP1S, TLR6, PCBP3, LHX1, PCBP4, HES4, ZNF296, HTR1F, ACSL5, SLC25A31, CHI3L1, DNER, HSPB3, NCAM1, IDH1, CA13, THBS4, NKX2-6, KCNG3, ZDHHC5, SERPINI1, EIF5AL1, ACSL6, FZD2, PLEKHG5, ARRB1, SLC25A5, ATP1B2, PRKACB, REM2, CA2, LRRN2, FLVCR2, HTR1B, NOTCH4, TJP1, BAIAP2L2, HTR2A, KLF6, SLC25A6, ACSL1, SCRIB, TJP2, KCNS1, KCNB2, BCL11A, FRZB, HSPB8, SYTL4, CA5B, SCRT1, B3GAT3, GLUL, VIPR1, PTH1R, SLC1A3, CHIT1, SLC1A6, EIF5A, CD63, ATP1B1, IGF2BP3, LRRC4, GSTT2B, PCBP1, LRRC4B, PHYKPL, YWHAB, LIPI, HSPB2, APOB, GPC5, DDIT4, SYTL5, CRYAA, THBS3, LRRN1, SERPINI2, PCBP2, SYTL2, CYP4V2, DNAJC12, RPLP1, HTR1D, SLC25A4, AMPD2, OVGP1, CHI3L2, CUX1, SFN, TJP3, TENM2, CALCRL, ZDHHC9, FZD5, FZD3, CA5A, CSAD, TENM1, RRAD, SERPINE1, ATP4B, KCNF1, SPON2, GALNT14, NOS2, NKX2-2, SERPINB3, DDIT4L, NKX2-5, DHRS11, FZD8, LRP2, CHRNA7, B3GAT2, DRD2, PTPRN2, ETNPPL, AGXT2, SCRT2, VIPR2, AMPD3, CA14, BAIAP2L1, GALNT16, SYTL3, CASKIN1, DNASE2, CHIA, PLEKHG6, GADL1, CA7, HTR2C, DSCAML1, FZD6, SERPINB1, HSPB6, TENM3, GPC3, EEF1A2, KLF5, SLC8A2, THBS2, ADCYAP1R1, SFRP4, TALDO1, PRKX, TLR1, SERPINB9, TLR3, HES1, CASKIN2, BCL11B, SERPINB12, SERPINB6, CRHR2, GAD1, CALCR, CA4, ZDHHC18, LRRC1, COMP, ARRB2, OPN4, GIPR, PTH2R, CNGA4, YWHAZ, MAP1A, SLC8A1, CNGA3, MAP1B, CA3, TLR5, SERPINE2, NOS1, LRP1B, KCNV2, HES2, TLR9, CA1, SLC1A1, IDH2, ATP1B3, SYTL1, GALNT15, KCNT2, SLC1A4, CUX2, YWHAG, LRP4, LRP1, SERPINA6, DRD3, TLR7, CA12, CA6, ADCY1, HTR1A, YWHAQ, KCNS2, CA9, ARR3, EEF1A1, KCNT1, B3GAT1, FZD7, ATP1B4, KCNG2, ADCY6, GEM, PTPRN, LRRC58, AMPD1, EIF5A2, KCNS3, ZDHHC14, SERPINA9, GALNT2, RPS15, SPON1, CHRFAM7A, IGF2BP2, SAG, YWHAE, GLP2R, QPCT, DSCAM, SCTR, NKX2-4, TLR4, BAIAP2, CYP19A1, LRRC7, GSTT4, DNASE2B, TBCEL, SLC49A3, FLVCR1, PRKACG, NCAM2, RPL22L1, TENM4, FZD1, KCNV1, LOC400499, RPL22, PARD3, TLR2, SLC1A5, NOS3, PROX2, HMSD, SLC1A7, YWHAH, GHRHR, HTR2B, LRRC4C, GAD2, IGF2BP1, QPCTL, LHX5, PROX1, DRD4, TLR10, NKX2-3, SERPINB13, ADCY5, THBS1, SLC8A3, LOC102724652, HSPB1, GSTT2, GLP1R, CRYAB, PRKACA
